Paper: PMC5462613
Source: Rummagene, which extracts columns of genes from supplementary tables. Genes are given as human symbols even where the study used another organism, and not in the table's order.

Column: v1.xml-Table_2-Abbreviation
Genes (64): MASP2, PRDX2, CD63, ANXA11, PROZ, FCN3, POLG, OBSL1, ARF4, OIT3, PDCD6, CYP21A2, MGP, NOS1AP, IGFBP3, C4BPB, PRDX6, OLFM4, CD151, C1S, APOA2, SPAG1, APOB, PON1, ORM1, C1QC, JCHAIN, ZYX, MYCT1, C1R, CFB, ACTB, LDHB, ECM1, ANXA7, APOL1, ANXA4, APOC4, CD9, RELN, F13A1, SLC44A2, MBL2, APOA1, MRS2, HBB, KNG1, SERPINA1, ACTC1, CTSG, ARPC3, APOC3, FGL1, APOA4, MMRN1, FCN2, DMKN, CPNE1, SPP2, SCN2A, UBC, SAA4, SVEP1, ARPC4
